Gene lists read by software from the paper's tables and supplementary files (Rummagene). Names were converted to human gene symbols, whatever the organism studied; row order is not kept.

Genes (11): ZEB1, SMAD3, CREB1, TCF3, NOTO, GATA3, BHLHE23, BHLHE22, GMEB2, BHLHE41, MLX
Column: biology-11-01287.nxml--Gene
Caption: IL10, TGFB1 and EDN1 were obtained with the presence of rSNPs and altering TFBS (**Table 2**)  Prediction of rSNPs with SNPClinic v.1.0 software. SNPClinic outputs include cell line specificity, altered TFBS and quantitative ranking according to transcriptional relevance with the Functional Impact Factor (FIF)IL10Hacrs1800895MLXBHLHE41BHLHE23BHLHE22TGFB1GMEB2CREB1rs538246709GATA3ZEB1rs4987025SMAD3EDN1NOTOrs572006226rs879287158TCF3HcmHuvec

Paper: PMC9495465
